Gene lists read by software from the paper's tables and supplementary files (Rummagene). Names were converted to human gene symbols, whatever the organism studied; row order is not kept.

Genes (5): LUC7L2 SF3B1 SRSF2 U2AF1 ZRSR2
Column: v1.xml-Table_1-Genes

Paper: PMC4535703
